Paper: PMC6277675
Gene lists read by software from the paper's tables and supplementary files (Rummagene). Names were converted to human gene symbols, whatever the organism studied; row order is not kept.

Column: fimmu-09-02755.nxml--Molecules
Caption: An increasing number of coinhibitory molecules and pathways have now been identified (Table **1**)  Inhibitory Ig superfamily and TNF superfamily receptors and their stimulatory molecules expressing during retrovirus infection*CTLA-4PD-1BTLATIGITTim-32B4(CD244)LAIR1Lag-3(CD223)CD160HVEM
Genes (7): BTLA CTLA4 CD160 TIGIT TNFRSF14 LAIR1 HAVCR2
